Paper: PMC11772633
Gene lists read by software from the paper's tables and supplementary files (Rummagene). Names were converted to human gene symbols, whatever the organism studied; row order is not kept.

Column: 12672_2025_Article_1809.nxml-Table_1-Unnamed_0
Genes (21): IL17A IL13 CSF3 CCL27 CXCL10 IL6 IL5 CCL7 IL2 MIF IL7 IL4 TNFSF10 VEGFA IL18 HGF CCL2 CXCL9 IL10 CCL5 KITLG

Column: 12672_2025_Article_1809.nxml-Table_2-Unnamed_0
Genes (31): IL1B IL5 CCL27 IL16 CCL2 IL13 IL7 CCL7 VEGFA CXCL9 CXCL8 TNF HGF MIF IL18 TNFSF10 CCL5 CCL4 IL9 IFNG IL2 IL4 IL6 LTA CSF1 IL10 IL17A CSF3 CCL3 KITLG IL2RA

Column: 12672_2025_1809_MOESM1_ESM.xlsx-Sheet1-Unnamed_0
Genes (26): IL18 NGF KITLG CXCL9 IL16 CCL4 IL6 IL13 MIF CCL2 IFNA1 TNFSF10 CXCL8 CCL27 IL5 IL9 CCL3 VEGFA CCL7 IL17A IL7 CLEC11A IL4 CCL5 HGF IL10

Column: 12672_2025_1809_MOESM2_ESM.xlsx-Sheet1-Unnamed_0
Genes (26): CCL7 CXCL8 IL17A CCL5 IFNA1 IL7 HGF CCL4 CCL27 IL2 IL10 IL9 IL5 NGF IL6 VEGFA IL2RA MIF IL18 CXCL9 CCL3 IL4 TNFSF10 IL16 KITLG IL13
